Source: Rummagene, which extracts columns of genes from supplementary tables. Genes are given as human symbols even where the study used another organism, and not in the table's order.

Genes (95): LAG3, GPR34, PTPRC, HS3ST4, CD2, PIK3R5, SNX20, PARVG, SAMSN1, IL2RA, ADGRD2, DOCK8, IKZF1, IL10, GAB3, MS4A4A, PIK3CG, GPR65, VAV1, CCL8, SIGLEC14, TMED7, CASS4, SIGLEC1, RNASE2, KCNJ5, DOCK2, GIMAP1, ARHGAP9, GNA15, LILRB5, PDE1B, ARL11, MBP, FCGR1A, FCGR2B, P2RY6, CD209, SLCO2B1, SELL, TERT, TLR7, CD163, OR51E1, VSIG4, CLEC7A, CYTH4, NFAM1, CEACAM21, GJA5, CYP2S1, MARCHF1, GSDMA, LRRC25, CD180, TNFSF8, ITGAM, CSF3R, LY86, DENND1C, CD5, ADGRA1, DYNLT5, FPR1, TMEM150B, CRYBB1, MRC1, LILRB3, BIN2, SNCB, FNDC9, KMO, MAGEB17, LILRB4, NCKAP1L, GPR82, SP140, NCF4, LILRA6, SASH3, TLR1, LILRB2, TMIGD3, CFI, RASGRP4, AMIGO2, CCL2, WFDC10A, TLR8, PRF1, LPAR5, LRRC38, PCED1B, FCN1, CARD11
Column: 41598_2024_55890_MOESM1_ESM.xlsx-Sheet2-Table_S1_Identification_of_the_overall_survival-related_genes_through_the_univariate_Cox_regression_analysis

Paper: PMC10908810
